Gene lists read by software from the paper's tables and supplementary files (Rummagene). Names were converted to human gene symbols, whatever the organism studied; row order is not kept.

Genes (9): BAX BNIP3 BNIP3L GAPDH MCL1 PINK1 PRKN SOD1 SOD2
Column: CAS-117-1594-s001.pdf-0-Antibodies

Paper: PMC13580823
